Source: Rummagene, which extracts columns of genes from supplementary tables. Genes are given as human symbols even where the study used another organism, and not in the table's order.

Genes (5): VCL, HP, PPP1CB, OCA2, NR3C2
Column: 41598_2025_Article_579.nxml-Table_3-Properties_of_drugs; 41598_2025_Article_579.nxml-Table_4-Properties_of_Drugs; 41598_2025_Article_579.nxml-Table_5-Properties_of_Drugs; 41598_2025_Article_579.nxml-Table_6-Properties_of_drugs

Paper: PMC12052992
